Paper: PMC6469342
Gene lists read by software from the paper's tables and supplementary files (Rummagene). Names were converted to human gene symbols, whatever the organism studied; row order is not kept.

Column: ACN3-6-807-s002.docx-0-Gene
Caption: WES was performed in proband and middle brother. **Table S2**  Table S2. Summary of shared heterozygous, protein coding variants with high confidence in the linked region amongst affected patients  Click here for additional data file
Genes (46): VAMP8, SPATA6L, DNAH10, CCNB2, IGDCC4, HAO1, NRN1L, XDH, TBC1D8, ZFHX3, SPG11, TRPV4, GLIS3, ADGRG4, MRPS17, INO80, MAP1A, BMP2K, RPS6KA3, TOGARAM2, REV1, ANAPC7, CPED1, EGR4, HYAL4, FBN1, PEBP1, PLCG2, ANKRD53, SIGLEC1, CENPB, PITPNM2, ZNF638, SLC30A4, APLF, CFDP1, ZDHHC1, LMAN2L, UHRF2, TGM7, CLEC4F, CTTNBP2, CARS2, RPLP0, AASS, RFX3
